Gene lists read by software from the paper's tables and supplementary files (Rummagene). Names were converted to human gene symbols, whatever the organism studied; row order is not kept.

Genes (9): CALD1, ZNF207, ECM1, KIAA1217, TNC, COL6A3, MYH11, SMTN, TPM1
Column: 13578_2021_Article_546.nxml--Gene_name
Caption: of AS due to the re-annotation, but the event trend had minimal changes (Fig. **2**)  Summary of top 10 alternative splicing events in paired ESCC tissuesECM1KIAA1217TNCTPM1COL6A3SMTNMYH11ZNF207CALD1

Genes (20): RSRP1, RBM39, WDR73, EFEMP2, TMEM41B, RPLP0, SRSF5, HNRNPH1, COA1, RALGDS, DRG2, RAB37, ALS2CL, NPIPA7, CD276, CDIN1, DCAF7, AQP3, HM13, SLC39A9
Column: 13578_2021_546_MOESM2_ESM.docx-0-Gene_Symbol
Caption: After the re-annotation of the 349 AS events from ESCC tissues, 31**2**  Additional file 2: Table S2. Alternative splicing events representing non-coding RNA

Genes (30): AIF1L, LSM14A, MYH11, ZNF770, FAM219B, TPM1, SRSF5, CDIN1, YIPF1, DAB2IP, EPN2, ARHGEF18, COA1, CD44, RPS14, LRRC20, XRRA1, COL12A1, JRK, CD46, COMMD5, ATP2B4, SELENOP, FXR1, PHF6, KIAA1217, HM13, JMJD8, METTL23, GSTM2
Column: 13578_2021_546_MOESM4_ESM.docx-0-Gene_name
Caption: To validate the regulatory role of SF3B**4**  Additional file 4: Table S3. SF3B4 regulated alternative splicing events tested in SF3B4 shRNA knockdown cell lines

Genes (12): PNP, POLDIP3, RSRP1, MAPKAP1, QSOX1, CYREN, HNRNPC, CUTA, GSTK1, USP21, TNIP1, ALS2CL
Column: 13578_2021_546_MOESM1_ESM.docx-0-Gene_Name
Caption: of 37 significant AS events were identified in both ESCC tissues and cell lines, **1**  Additional file 1: Table S1. Summary of alternative splicing events with significant difference in ESCC tissues & cell lines

Paper: PMC7871539
